Source: Rummagene, which extracts columns of genes from supplementary tables. Genes are given as human symbols even where the study used another organism, and not in the table's order.

Genes (6): BAG6, GPANK1, C6orf47, PRB3, OCA2, CLIC1
Column: medscimonit-27-e931006.nxml--Group
Caption: had a significantly higher Ti than the males in all age groups (Figure 3, **Table 2**)  Relationship between sex and trachea inner diameter, wall width in different age groupsG1FValuePG2G3G4G5G6G1–G6

Paper: PMC8406892
